Gene lists read by software from the paper's tables and supplementary files (Rummagene). Names were converted to human gene symbols, whatever the organism studied; row order is not kept.

Genes (73): ADCY3, AGBL4, ATP2A1, BCDIN3D, BDNF, CADM1, CADM2, CCDC171, CLIP1, DMXL2, EHBP1, ELAVL4, EPB41L4B, ERBB4, ETV5, FHIT, FOXO3, FPGT-TNNI3K, FTO, FUBP1, GBE1, GNAT2, GNPDA2, GPRC5B, GRID1, GRP, HHIP, HIF1AN, HIP1, HNF4G, HSD17B12, ILRUN, KAT8, KCNK3, KCTD15, LINGO2, LMX1B, LRP1B, MAP2K5, MC4R, MTCH2, MTIF3, NAV1, NEGR1, NLRC3, NRXN3, NT5C2, OLFM4, PGPEP1, POC5, PRKD1, PRKN, PTBP2, QPCTL, RABEP1, RALYL, RARB, RASA2, RMC1, RPTOR, SBK1, SCARB2, SEC16B, SLC39A8, STXBP6, TCF7L2, TFAP2B, TLR4, TMEM18, TOMM40, TRIM66, UBE2E3, ZC3H4
Column: 12916_2017_862_MOESM1_ESM.docx-1-Nearest_gene

Paper: PMC5424298
